Paper: PMC3721394 (part 2 of 2)
Gene lists read by software from the paper's tables and supplementary files (Rummagene). Names were converted to human gene symbols, whatever the organism studied; row order is not kept.

Column: bjc2013283x2.xls-Table_S2-Unnamed_2
Caption: Click here for additional data file
Genes (71): CD24 CTCFL DUX4 EBF3 ERVFRD-1 GAGE12B GAGE12G GAGE12I GAGE12J GLRA1 GOLGA6L1 GRIK3 HORMAD1 HTR1A KCNQ5 KRTAP10-4 KRTAP4-11 KRTAP4-12 KRTAP4-7 KRTAP9-8 LCE1B LCN8 LLPH MDGA1 MMP12 MT-ND2 MUC12 NPVF OR10K1 OR12D2 OR14J1 OR1C1 OR2J1 OR2J2 OR2J3 OR2T12 OR2T27 OR2T33 OR2W1 OR4C13 OR4C46 OR4D10 OR5D16 OR6C76 OR6K2 OR6K6 OR6N1 OR6N2 OR6Y1 PLPPR5 PRR20A PRSS2 PTCH2 RFC1 RHO ROBO1 ROBO3 SIAE SOX14 SPP1 SPRR2A SPRR2B SPRR2E TBR1 TFAP2D TFF1 TOB2 TPH1 TRPC5 UIMC1 USP17L2

Column: bjc2013283x2.xls-Table_S2-Unnamed_9
Caption: Click here for additional data file
Genes (305): AARS1 ABCA4 ACADM ACAT1 ACBD5 ACSL1 ACTR10 ADGRL4 ANK2 ANKMY2 ANKRD6 ANXA1 AP1G1 APC APOO ARB2A ARHGEF28 ARHGEF9 ARL2BP ARL6IP5 ARR3 ATP6V1C1 ATP6V1D ATRX B3GLCT B4GALT6 BBS2 BBS4 BBS7 BKGD BNIP2 BTBD8 C1GALT1 C7 CA2 CAB39L CADM2 CC2D2A CCDC141 CCDC146 CCDC148 CCNE2 CCPG1 CCSER1 CDC50A CEP290 CETN3 CFAP20 CFAP418 CFAP47 CFAP91 CHD9 CHMP2A CISD1 CKMT1A CLK4 CLU CMC2 CNGB3 COG4 COPS4 COPZ1 COX7B CPE CPLX4 CPQ CREG1 CRYAB DCPH1 DDX3Y DNAJA2 DPH6 DPY19L4 DSTN DYNC2H1 DZIP3 ECH1 EFNA5 ELOVL4 EMC2 EMC3 EPB41L2 EPB41L3 EXOSC8 EYS FAM161A FBLN5 FBXO16 FBXO25 FGD4 FLT1 FRMPD2 FTO GABARAPL1 GABARAPL2 GABRA3 GABRE GABRG2 GET1 GINS2 GLCE GNAL GNAT1 GNAT2 GNG12 GNGT2 GPR160 GRAMD2B GTF2A2 GTF2B GTF2H2 GTF3C6 GUCA1C HARS1 HERC3 HIGD1A HINT2 HMOX2 HOOK1 HSBP1 HSD17B12 IDH3A IFI16 IFT43 IFT57 IFT74 IFT88 IKZF5 IL6ST IMPG1 INTS13 IQGAP2 ITFG1 ITGAV ITPR2 KARS1 KCNV2 KDM4C KDM7A KIAA0825 KLHDC2 KLHL4 LAMTOR3 LGALSL LGMN LHFPL6 LMAN2 LPCAT1 LRCH2 LRIT1 LRIT3 LRRC34 LRRC39 LRRC63 LYN MAMDC2 MANEA MAP1LC3B2 MERTK METTL15 METTL9 MINDY2 MIOS MNS1 MOCS2 MPP4 MRPL46 MSR1 MTMR7 MYL12B MYO3B NAE1 NBR1 NDUFA2 NDUFB5 NDUFS3 NEDD4 NEMP2 NETO1 NIPAL2 NIT2 NRXN1 NSMCE2 NTRK2 NUP93 OGFOD1 OLAH OPN1LW OPN1MW OPN1MW2 PALB2 PDC PDE6C PDE6H PGM3 PHLPP2 PIH1D2 PLA2G5 PLCD4 PLEKHB1 PLTP PPT1 PRELID2 PRUNE2 PSD3 PSMA4 PSMA6 PSMB6 PTPN13 PTPRD PTPRZ1 PUS7L PYROXD1 RAB18 RAB28 RAB41 RAD17 RB1 RBL2 RDH12 RGS9 RHOBTB1 RP1 RPGRIP1 RPGRIP1L RPP14 RPS4Y1 RRM2B RS1 RTBDN S100A10 SAMD12 SAMD7 SAR1B SAT1 SC5D SCG3 SCML1 SCN2A SCP2 SCRN3 SDHB SEC11C SERPINA3 SERPINF1 SESN1 SETD3 SGIP1 SLC12A5 SLC16A6 SLC1A4 SLC24A2 SLC24A4 SLC24A5 SLC25A12 SLC30A9 SLC35A5 SLFN11 SLFN13 SLITRK6 SNAP25 SNRPN SNX14 SNX2 SPARC SPARCL1 SULT1C4 SV2B SVOP TAFA4 TBC1D19 TCP11L2 TERF2IP TEX9 TIMMDC1 TLN2 TM7SF3 TMA7 TMEM106B TMEM244 TMOD2 TMX3 TNR TRAPPC4 TSPAN7 TTN TXNDC12 TXNIP UBR7 UFL1 UGCG USH2A USP10 USP9Y UTP4 UTY VPS13C VPS35 WDR17 WIF1 ZBTB38 ZDBF2 ZFP1 ZMAT1 ZNF382

Column: bjc2013283x2.xls-Table_S3-Unnamed_2
Caption: Click here for additional data file
Genes (338): ANLN ARHGAP11A ARHGAP11B ASPM ATAD2 AURKA AURKB BRCA2 BRIP1 BUB1 BUB1B CCDC88C CCNA1 CCNA2 CCNB2 CCNE2 CD24 CDC20 CDC25A CDC45 CDC6 CDCA2 CDCA5 CDCA7 CDK1 CDKN3 CENPA CENPE CENPF CENPI CENPK CENPO CENPU CEP55 CHEK1 CHRNA5 CKAP2 CKAP2L CKS1B CKS2 CPAP CRISP1 CRISP3 CSNK1G1 CT45A1 CT45A2 CT45A3 CT45A5 CT45A6 CTPS1 CYP4A11 DCC DCT DEFB105A DEFB114 DEK DEPDC1 DEPDC1B DHFR DIAPH3 DLGAP5 DNA2 DTL DUX4 E2F7 E2F8 ERVFRD-1 ESCO2 EXO1 EYA2 FAM111B FANCA FANCE FANCI FBXO5 FOXM1 GAGE12B GAGE12G GAGE12I GAGE12J GAS2L3 GCM1 GGH GINS1 GJC1 GMNN GNG4 GOLGA6L1 GPR63 H1-5 H2AC11 H2AC13 H2AC15 H2AC16 H2AC17 H2AC18 H2AC20 H2AC4 H2AC8 H2BC11 H2BC12 H2BC13 H2BC14 H2BC17 H2BC3 H2BC9 H3C1 H3C10 H3C11 H3C12 H3C13 H3C15 H3C2 H3C3 H3C4 H3C7 H4C1 H4C11 H4C12 H4C13 H4C2 H4C3 H4C4 H4C8 HELLS HJURP HLA-DQB1 HMGB2 HSPA1B IQGAP3 ITPR3 KCNQ5 KCNT2 KIF11 KIF14 KIF15 KIF18A KIF18B KIF20A KIF20B KIF23 KIF2C KIF4A KIFC1 KNL1 KRTAP21-1 KRTAP4-11 KRTAP4-12 KRTAP4-7 KRTAP9-2 KRTAP9-8 LAMB1 LBR LCE1B LCN8 LDLRAD3 LLPH MAD2L1 MCM10 MCM2 MCM3 MCM4 MCM5 MCM6 MCM7 MELK MIS18BP1 MKI67 MMP12 MMS22L MROH9 MT-ND2 MT-ND6 MTHFD2 MUC12 MYBL1 MYBL2 MYCN NCAPG NCAPG2 NCAPH NDC80 NEIL3 NEK2 NUF2 NUSAP1 OR10A2 OR10G9 OR10H2 OR10J1 OR10K1 OR10R2 OR10X1 OR12D2 OR12D3 OR13C3 OR13C4 OR13F1 OR14A2 OR14J1 OR1A2 OR1C1 OR2B3 OR2B6 OR2J1 OR2J2 OR2J3 OR2M5 OR2T12 OR2T2 OR2T27 OR2T29 OR2T3 OR2T33 OR2T34 OR2T35 OR2T5 OR2W1 OR4A47 OR4C12 OR4C13 OR4C45 OR4C46 OR4D10 OR4F16 OR4F17 OR4F21 OR51F2 OR51G2 OR51L1 OR52B4 OR52B6 OR52E6 OR52J3 OR52N5 OR5A2 OR5D16 OR5F1 OR5M3 OR5V1 OR6C3 OR6C74 OR6C75 OR6K2 OR6K6 OR6N1 OR6N2 OR6P1 OR6Y1 OR8B2 OR8B3 OR8H2 OR8K1 OR8K5 OR9G1 P2RY10 PBK PCLAF PIM1 PIMREG PIWIL2 PLK1 PLK4 PMAIP1 POLE POLH POM121L2 PRAME PRC1 PRIM2 PRR11 PRSS2 PTCH2 RACGAP1 RAD51 RAD51AP1 RAD54L RFC1 RFC3 RRM2 RTKN2 RUMY4 SACK1D SGO1 SKA3 SLC17A3 SLCO4C1 SMC2 SMC4 SPAG5 SPRR2A SPRR2B SPRR2E SRXN1 SSRP1 SSX2 SSX4 SSX7 ST8SIA2 STIL SYK TAAR6 TACC3 TAS2R16 TCF19 TEX15 TFF1 TICRR TMEM97 TMSB15A TMSB4X TOB2 TOP2A TPRX1 TPX2 TRIM22 TRIM43 TRIM49 TRIM51 TRIM59 TROAP TTK TYMS UBE2C UBE2S UBE2T UGT2B10 UGT2B7 UHRF1 UIMC1 USP49 VANGL2 XRCC2 ZNF367 ZNF679 ZNF730 ZNF850 ZWINT

Column: bjc2013283x2.xls-Table_S3-Unnamed_9
Caption: Click here for additional data file
Genes (1023): A2M AAK1 AARS1 ABAT ABCA4 ABCA8 ABCC5 ABCD2 ABCG4 ABHD12B ABI3BP ABITRAM ABLIM1 ABLIM3 ACADM ACBD5 ACOT13 ACSL3 ACTR10 ADAMTS1 ADD1 ADGRL2 ADGRL3 ADGRL4 ADIPOR1 AHCYL2 AHNAK2 AHR AIG1 AK5 AKAP11 AKIRIN2 AKTIP ALDH2 ALDH3A2 ALDOC AMD1 AMN1 AMY2B ANAPC16 ANGPTL1 ANK2 ANK3 ANXA1 ANXA4 ANXA6 ANXA7 AP1G1 APBB2 APC APLP2 APOC1 APOE APOO APOOL APP AQP4 ARF3 ARHGAP1 ARHGAP10 ARHGAP12 ARHGAP21 ARHGAP26 ARHGAP29 ARHGAP5 ARHGEF9 ARL2 ARL2BP ARL6IP5 ARMH3 ARR3 ARV1 ASAH1 ASPH ATG2B ATP1A1 ATP1A2 ATP1B2 ATP2B4 ATP5MC1 ATP6AP2 ATP6V0A1 ATP6V0C ATP6V0D1 ATP6V0D2 ATP6V0E1 ATP6V1A ATP6V1B2 ATP6V1D ATP6V1G2 ATXN1 B2M B3GALT1 B3GALT2 B3GAT1 B4GALT1 B4GALT6 BBS10 BBS2 BBS4 BBS5 BBS7 BBS9 BBX BCKDHB BCL2L13 BCL6 BEX1 BHLHE40 BHLHE41 BLTP1 BNIP2 BPNT2 BSPH1 BTBD8 BTD BTG1 C18orf32 C1QTNF3 C3 C4A CABP5 CACNA1A CACNA2D4 CACNG3 CADM1 CADM2 CALB1 CALB2 CALM1 CAMK2D CAMK2N1 CAMTA1 CAPN7 CAPNS1 CAPZA2 CARF CARTPT CASZ1 CAV1 CAV2 CBLB CC2D2A CCDC146 CCDC148 CCDC186 CCDC66 CCDC92 CCND2 CD164 CD44 CD47 CD59 CD74 CD81 CD9 CDH11 CDH12 CDK14 CELF2 CEP126 CETN2 CETN3 CFAP263 CFI CHD9 CHI3L1 CHL1 CHMP2A CHMP2B CHRDL1 CHRNB3 CHURC1 CIPC CIRBP CITED2 CKMT1A CLCN3 CLCN4 CLK4 CLPTM1 CLU CLUL1 CNGA1 CNGB1 CNGB3 CNKSR2 CNN3 CNTN4 CNTNAP4 COLEC12 COPS4 COPS7A COPZ1 COQ10B COX20 COX5B COXFA4 CP CPE CPEB4 CPLX4 CPNE6 CPQ CRABP1 CREBRF CREG1 CRIM1 CROT CRYAA CRYAB CRYZ CTBS CTNND1 CTSA CTTNBP2 CX3CR1 CXCL14 CYB5D1 CYBB CYBRD1 CYP4V2 DAB2 DAPL1 DAZAP2 DCBLD2 DCLK1 DCTN6 DDAH1 DDC DDX3Y DDX6 DENND11 DENND4A DGKE DHRS11 DHRS3 DHRS7 DIPK1C DKK3 DLG2 DMD DNAAF9 DNAH17 DNAJA2 DNAJB4 DNAJC15 DNAJC16 DNAJC19 DNAJC6 DNALI1 DNER DNM3 DOC2B DOCK10 DOK5 DPH6 DPP8 DSP DSTN DTNA DUSP1 DUSP10 DYNLT3 DZIP3 EDNRB EFCAB14 EFEMP1 EFR3A EGR1 EIF1AY ELMOD1 ELOVL4 ELP4 ELSPBP1 EMC4 ENO2 ENPP5 EPAS1 EPB41L2 EPB41L3 EPB41L4A EPHA3 ERAP1 ERBIN ERRFI1 ETFRF1 ETV1 ETV5 EVI5 EXOC6B EZH1 F2RL2 F3 FABP12 FABP7 FAIM2 FAM124A FAM135A FAM169A FAM171B FAXDC2 FBXO16 FBXO25 FBXO3 FBXO32 FEZ1 FGD4 FGF1 FGF14 FHIP1A FHL1 FLT1 FOS FRMD4B FRMD5 FRMPD2 FRZB FZD3 FZD5 GAB1 GABARAPL1 GABARAPL2 GABBR2 GABRA1 GABRA3 GABRB1 GABRG2 GABRG3 GABRR1 GABRR3 GAREM1 GCC2 GET1 GFAP GINM1 GLB1 GLB1L2 GLS GLUL GM2A GNAI2 GNAO1 GNAT1 GNAT2 GNB1 GNG7 GNGT1 GNGT2 GNPDA2 GOLGA1 GOLGA4 GOLGA5 GOLIM4 GOT1 GOT2 GPM6B GPR137B GPR155 GPR158 GPR160 GPR37 GPRC5B GPX3 GRB10 GRIA1 GRIA2 GRIA4 GRID2 GRIK1 GRK1 GSAP GSKIP GSTK1 GTF2A2 GTF2H5 GTF2IRD2B GUCA1B GUCA1C GUCY1A1 GUCY1B1 GUCY2F GULP1 HADHB HCN1 HEATR5A HERC3 HERPUD1 HES1 HEY2 HIBADH HIBCH HIF1A HIGD1A HIPK3 HIVEP2 HK1 HKDC1 HLA-A HLA-B HLA-C HLA-DPA1 HLA-DPB1 HLA-DRA HLF HOOK1 HSD17B12 HSPB8 HTRA1 HYCC1 ID2 IDE IDH1 IDH3A IDS IFI16 IFI6 IFNAR1 IFT43 IFT46 IFT57 IFT74 IFT88 IGFBP5 IGSF11 IKZF5 IL13RA1 IL6ST IMPG1 INTU IQCK IQGAP2 ITFG1 ITGAV ITM2B JAK2 JKAMP JMJD1C KCNA2 KCNB1 KCND3 KCNH5 KCNIP2 KCNIP4 KCNJ10 KCNMA1 KCNV2 KCTD7 KDM4C KDM5D KDM7A KDR KHDRBS2 KIAA0513 KIAA0825 KIAA1191 KIAA1217 KIF21A KIF3A KIF5A KIF5C KLF3 KLHDC1 KLHL41 KLHL5 KLHL8 KPNA5 KPNA6 KRCC1 LAMP5 LAMTOR3 LARP4 LDOC1 LENG8 LGALSL LGR4 LHFPL6 LIFR LIMCH1 LIN7A LIN7C LITAF LIX1 LNX2 LONP2 LPAR6 LPCAT2 LRIF1 LRIG1 LRIT2 LRIT3 LRP1 LRP2 LRRC39 LRRC4C LRRIQ1 LRRN3 LRRTM4 LRTM1 LSAMP LUM LURAP1L LYN LYSMD3 LZIC MACIR MAGI2 MAL2 MAN1A1 MAN2A2 MANBAL MAOB MAP1A MAP1LC3B2 MAP3K1 MAP3K5 MAP7 MAPK10 MAPRE3 MARCHF3 MBNL1 MBNL2 MCF2L2 MCFD2 MDH1B ME1 MEF2C MEF2D MEIS1 MEST METTL15 MFF MFGE8 MFSD1 MGARP MID2 MINAR1 MOCS2 MORN2 MPC1 MPDZ MPP7 MPV17 MRPL20 MSANTD4 MSMO1 MSN MT1F MT1G MT2A MTIF3 MTUS1 MXRA7 MYL12B MYL4 MYO5B MYO6 N4BP2L2 NAE1 NAGK NAP1L3 NAPA NAPB NAPEPLD NAPG NBEA NBR1 NCALD NCEH1 NCOA1 NCOA3 NDFIP1 NDFIP2 NDNF NDP NDRG2 NDRG4 NDUFA2 NDUFB5 NEBL NEFL NEFM NETO1 NEURL1 NFASC NFAT5 NFE2L2 NFIA NGFR NKIRAS1 NLGN1 NLGN4Y NME5 NPC2 NPTN NPVF NR1D1 NR2E1 NR2E3 NRIP1 NRIP3 NRL NRXN3 NSF NT5DC1 NT5E NTM NTRK2 NUDT4B NUDT7 OAZ1 OCLN OLFM2 OPCML OPN1LW OPN1MW OPN1MW2 ORC3 OSBP2 OXR1 PACSIN1 PADI2 PALS1 PAM PARVA PATJ PAX6 PCARE PCBP3 PCDH15 PCDH9 PCMT1 PCMTD1 PCMTD2 PCP4 PCSK2 PCYOX1 PCYT1B PDC PDCD4 PDE3A PDE6A PDE6B PDE6D PDE6G PDE6H PDE8B PDLIM5 PDPN PEA15 PEBP1 PFN2 PGK1 PGM2 PHC3 PHLDA1 PHLPP2 PHYHIPL PIGB PIGK PIH1D2 PIK3C2A PIK3CB PIK3R1 PITPNA PJA2 PLA2G5 PLCB4 PLCD4 PLCH1 PLD3 PLEKHB1 PLOD2 PLP1 PLPP3 PLXDC2 PMP22 POC5 PODXL PPARGC1A PPEF2 PPFIA2 PPIL6 PPP1R3C PPP2CB PPP2R2B PPP3CB PPP3CC PPP3R1 PPT1 PRCP PRELID2 PRELP PREPL PREX2 PRKAA2 PRKACB PRKCA PRKCB PRKCZ PRNP PROX1 PRPH2 PRSS35 PRUNE2 PSD3 PSMD10 PTN PTP4A3 PTPRD PTPRJ PTPRM PTPRZ1 PUS7L PVALB PYGL PYROXD1 QDPR RAB14 RAB18 RAB28 RAB30 RAB31 RAB3A RAB3C RAB3IP RAB41 RAB5B RAB5C RAB6B RAB7A RAD17 RALYL RAP1GDS1 RAPGEF4 RARB RASGRF1 RASGRP1 RASSF2 RASSF4 RB1 RBFOX2 RBMS1 RBMY1A1 RBMY1B RCAN2 RDH10 RDH12 RDH8 REEP5 REPS1 REPS2 RFTN2 RGR RGS7BP RGS8 RGS9 RHO RHOC RHOJ RHPN2 RIMS2 RIN2 RLBP1 RNF141 RNF150 RNF170 RNF180 RNPC3 ROM1 RP1 RPH3A RPS4Y1 RRAS RRH RS1 RSKR RTBDN RTL8C RTN4 RUNDC3A S100A10 SAG SAMD15 SAMD7 SARAF SAT1 SATB1 SBSPON SC5D SCAMP5 SCD5 SCN2A SCP2 SCRN3 SDHB SEC14L2 SEC62 SEL1L3 SELENOF SELENOP SELENOT SEMA3A SEMA6A SEMA7A SEPTIN6 SERF1A SERINC1 SERINC5 SERPINA3 SERPINA5 SERPINF1 SERPING1 SERPINI1 SESN3 SETD3 SFMBT2 SGIP1 SGMS1 SGTB SH3BGRL SH3BGRL2 SIK2 SIPA1L1 SLAIN2 SLC12A5 SLC15A2 SLC17A7 SLC1A3 SLC23A2 SLC24A1 SLC24A2 SLC25A12 SLC25A4 SLC30A9 SLC35F1 SLC38A3 SLC38A6 SLC46A3 SLC4A10 SLC4A4 SLC4A5 SLC4A7 SLC6A1 SLC6A6 SLC6A9 SLC7A11 SLC7A2 SLC7A8 SLC9A6 SLIT2 SLITRK2 SNAP23 SNAP25 SNCB SNRPN SNTB2 SNX10 SNX14 SNX2 SNX25 SOD1 SORBS1 SORBS2 SOX2 SPARCL1 SPART SPHKAP SPOCK1 SPOCK2 SPON1 SPRED1 SPRY2 SPRYD3 SPTAN1 SPTBN1 SQSTM1 SRGAP1 SRI SSBP2 ST18 ST3GAL5 ST6GALNAC2 STAC2 STAM2 STAT3 STK35 STK39 STX12 STXBP1 STXBP3 SULF1 SULF2 SV2B SYNPR SYT1 SYT11 TADA2B TAFA3 TAGLN3 TANC1 TAOK3 TAX1BP1 TCAIM TCF4 TCF7L2 TCP11L2 TDRD7 TENT4B TERF2IP TES TF TFAP2A TFAP2B TGFB2 THRA TIMMDC1 TJP1 TJP2 TMA7 TMBIM1 TMED10 TMED4 TMEM106B TMEM138 TMEM167B TMEM232 TMEM244 TMEM248 TMEM254 TMEM37 TMEM47 TMEM50B TMEM9B TNC TNFAIP1 TNIK TNR TOB1 TOM1L1 TOM1L2 TOX TPD52 TPRG1L TRAK1 TRDN TRH TRIM2 TRIM8 TRIP11 TRPM1 TRPM3 TSC22D1 TSPAN31 TSPAN7 TTC14 TTC39C TTLL1 TTR TTYH1 UBE2G1 UBE2H UBE2Z UBL3 UBLCP1 UCHL1 UFSP2 ULK4 UNC119 UNC13C UQCRC2 USH2A USO1 USP10 USP32 USP46 USP9Y UTY VAMP1 VAMP2 VAMP3 VAMP4 VAT1L VIM VMP1 VPS13D VPS35 VPS37A VPS41 VSNL1 VSX2 VTN VWA8 WASHC3 WBP2 WDR17 WDR47 WDTC1 WIF1 WWP1 YBX3 YPEL2 YPEL5 YWHAB ZBTB20 ZBTB38 ZBTB4 ZC3H6 ZDHHC2 ZFAND6 ZFY ZHX2 ZIC1 ZMAT1 ZNF25 ZNF326 ZNF382 ZNF385B ZNF385D ZNF483 ZNF540 ZNF780B ZNF804A

Column: bjc2013283x2.xls-Table_S4-Unnamed_2
Caption: Click here for additional data file
Genes (356): ABHD3 ADGRA3 AHCY AKAP5 ALK ALOX5 ANKRD18B ANLN ARHGAP11A ARHGAP11B ARHGAP28 ARPP19 ASF1B ASPM ATAD2 ATAD5 AURKA BAIAP2L1 BARD1 BAZ1A BLM BMAL2 BMPER BRCA1 BRCA2 BRIP1 BTG3 BUB1 BUB1B BUB3 C18orf54 C5orf34 C7 CASP8AP2 CCDC141 CCDC15 CCDC60 CCDC88C CCNA1 CCNA2 CCNB1 CCNB2 CCNE1 CCNE2 CDC25A CDC45 CDC6 CDC7 CDCA2 CDCA5 CDCA7 CDCA7L CDK1 CDK2 CDKN3 CENPA CENPE CENPF CENPH CENPI CENPK CENPN CENPO CENPU CENPV CEP55 CEP78 CHAF1B CHEK1 CHRNA5 CIP2A CIT CKAP2 CKAP2L CKS1B CKS2 CORO1C CPAP CSNK1G1 CTPS1 DCC DCT DDB2 DEPDC1 DEPDC1B DEUP1 DHFR DIAPH3 DLGAP5 DMC1 DNA2 DONSON DPP4 DSCC1 DSN1 DTL DYNLT1 E2F1 E2F7 E2F8 EDA2R EMC3 ESCO2 EXO1 EZH2 FADS1 FAM111B FANCA FANCB FANCC FANCD2 FANCG FANCI FBXO5 FEN1 FOXM1 GABRE GABRQ GALNT12 GAS2L3 GEN1 GGH GINS1 GINS2 GINS3 GJC1 GKAP1 GMNN GNG4 H1-1 H1-5 H2AC13 H2AC16 H2AC17 H2AC18 H2AC20 H2AC4 H2AZ1 H2BC12 H2BC13 H2BC14 H2BC3 H2BC9 H3C10 H3C11 H3C12 H3C13 H3C15 H3C2 H3C4 H3C7 H4C11 H4C12 H4C13 H4C4 HAUS1 HAUS6 HELLS HJURP HMGB2 HMMR IDH2 IGF2BP1 IGSF21 INTS7 IQGAP3 ISYNA1 ITPR3 KCNT2 KIF11 KIF14 KIF15 KIF18A KIF20A KIF20B KIF23 KIF24 KIF2C KIF4A KIFC1 KLF10 KLF11 KNL1 KNSTRN KNTC1 LAMA3 LBR LDLRAD3 LOXL1 LRCH2 LRRC63 MAD2L1 MAMDC2 MAPRE1 MASTL MBNL3 MCM10 MCM2 MCM3 MCM4 MCM5 MCM6 MCM7 MCM8 MCOLN3 MELK MGME1 MIS18BP1 MKI67 MMS22L MND1 MNS1 MSH6 MTBP MTHFD1 MTHFD2 MYB MYBL1 MYBL2 MYCN N4BP2 NAALAD2 NASP NCAPD2 NCAPD3 NCAPG NCAPG2 NCAPH NCR3LG1 NDC80 NEDD4 NEIL3 NEK2 NEMP1 NEMP2 NETO2 NMU NPNT NRM NT5DC2 NUF2 NUP155 NUSAP1 OTULINL PARPBP PAWR PBK PCDHB3 PCLAF PCNA PDE1C PELI1 PHGDH PLK1 PLK4 PMAIP1 POGLUT3 POLA1 POLA2 POLD3 POLE POLE2 PPAT PRC1 PRIM1 PRIM2 PRPS2 PRR11 PTER PTGFR RACGAP1 RAD51 RAD51AP1 RAD54L RBBP8 RBL1 RBM15 RBP4 RFC2 RFC3 RFC4 RFC5 RFWD3 RMI1 RNASEH2A RRM1 RRM2 RTKN2 RUMY4 SACK1D SCML2 SERTAD4 SGCD SGO1 SGO2 SH3KBP1 SKA1 SKA3 SLC20A1 SLC38A5 SLC44A5 SLC7A3 SLF1 SLFN11 SLFN13 SMC1A SMC2 SMC4 SMC6 SNRPB SPAG5 SPATA18 SPC25 STIL STMN1 STOX1 STRA6 SYK TACC3 TCF19 TEX15 TGFBR1 THBS4 TICRR TMEM97 TMPO TMSB15A TNFRSF10B TOP2A TOPBP1 TPX2 TRIM59 TTK TTN TYMS UBE2T UBR7 UHRF1 UNG USP13 USP49 VRK1 VXN WDHD1 WDR76 WEE1 WSCD1 XRCC2 ZDBF2 ZNF347 ZNF367 ZNF704 ZNF724 ZNF730 ZWILCH ZWINT

Column: bjc2013283x2.xls-Table_S4-Unnamed_9
Caption: Click here for additional data file
Genes (493): ABCA8 ABCD2 ABHD12B ABI3BP ABLIM1 ABLIM3 ACKR1 ADAMTS1 ADGRA2 AGT AHCYL2 AHNAK2 AHR AK5 ALDH2 ALDOC ANGPTL1 ANK3 ANO3 ANXA4 ANXA6 APBB2 APLP2 AQP4 ARHGAP10 ARHGAP26 ASAH1 ASAH2 ATP2B4 ATXN7L1 B3GALT1 B3GALT2 B3GAT1 BAALC BBS9 BBX BCL2L13 BCL6 BEND6 BHLHE41 BMPR1B BPNT2 BSPH1 C1QTNF3 C3 C4A CABP5 CACNG2 CACNG3 CACNG7 CADM1 CADM3 CALB1 CALB2 CARTPT CASZ1 CAV1 CAV2 CCDC80 CCND2 CD44 CD74 CD9 CDH10 CDH12 CEMIP2 CEP126 CFI CHI3L1 CHL1 CHRDL1 CHRNA6 CHRNB3 CLIC5 CLRN1 CLU CLUL1 CLVS2 CNGA1 CNGB1 CNKSR2 CNN3 CNTN4 CP CPA6 CPNE6 CRABP1 CRIM1 CRYAA CRYAB CRYM CTNND2 CTTNBP2 CX3CR1 CXCL14 CYBRD1 DAB2 DAPL1 DCLK1 DDC DENND11 DIPK1C DKK3 DLG2 DMD DNAH17 DNER DOCK10 DOK5 DPP6 DRD1 DRD2 DSP DYNC1I1 EDIL3 EDNRB EFEMP1 EFR3A EGR1 ELAVL3 ELMOD1 ELOVL4 ELSPBP1 ENPP5 ENTREP1 EPAS1 EPB41L4A EPHA3 ERN1 ETV5 F2RL2 F3 FABP12 FABP7 FAIM2 FAM124A FAM169A FAP FAR2 FAXDC2 FBXO16 FBXO32 FEZ1 FEZF2 FGF14 FHIP1A FLT1 FOS FRRS1L FRZB FZD5 G6PC2 GABARAPL1 GABBR2 GABRA1 GABRB1 GABRB2 GABRG1 GABRG3 GABRR1 GABRR3 GALNT7 GAREM1 GFAP GFRA2 GLI3 GLRA1 GLRA2 GLUL GNAO1 GNAT1 GNB1 GNG13 GNG7 GNGT1 GPR12 GPR137B GPR155 GPR158 GPR160 GPR37 GPR85 GPX3 GRIA1 GRIA4 GRID2 GRIK1 GRK7 GSTA4 GUCY1B1 GUCY2F GULP1 HES1 HGF HHATL HIVEP2 HKDC1 HLA-A HLA-B HLA-DPB1 HLA-DRA HLA-G HLF HSPA12A HTR1F HTRA1 ICAM1 ID2 IDH1 IDS IFI6 IGF1 IMPG1 ISL1 ITGB8 ITM2B KCNA2 KCNAB1 KCND3 KCNIP1 KCNIP4 KCNJ10 KCNJ2 KCNJ3 KDR KHDRBS2 KIF5A KIF5C KLHL5 KRT222 LAMP5 LENG8 LGR4 LIFR LIMCH1 LIN7A LINGO2 LITAF LIX1 LRIT2 LRP1 LRRC39 LRRC4C LRRC7 LRRN1 LRRN3 LRRTM4 LRTM1 LSAMP LUM LYZ MAB21L2 MACIR MAGI2 MAN1A1 MAN2A2 MAOB MAP1A MAP7 MAPK10 MAPRE3 MBNL1 MBNL2 MDGA2 ME1 MED12L MGARP MID2 MINAR1 MLLT3 MOB3B MT1G MTUS2 MXRA7 MYO6 NAP1L3 NAV2 NAV3 NCEH1 NDFIP2 NDP NDRG4 NEBL NEFH NEFL NEFM NFASC NFE2L2 NFIA NFIB NGFR NKAIN2 NLGN1 NOTCH2 NPC2 NPVF NR1D1 NR2E1 NR2E3 NRL NRN1 NRXN3 NT5E OAF OLFM2 OLFM3 OLR1 OPCML OPN1LW OSBPL10 P3H2 PAM PAPPA2 PARVA PAX6 PCDH11X PCDH11Y PCDH15 PCDH18 PCDH9 PCP4 PCP4L1 PCSK2 PCYT1B PDE3A PDE5A PDE6A PDE6G PDE7B PDE8B PDLIM5 PDPN PEBP4 PHLDA1 PIP4P2 PIP5K1B PITPNA PKP1 PLA2R1 PLCB1 PLCH1 PLD3 PLOD2 PLPP3 PLXDC2 PMP22 PODXL PPEF2 PPP1R1C PPP1R3C PPP2R2C PRDM8 PRELP PREX2 PRKCA PRKCB PRKCE PROX1 PRPH2 PRSS35 PTN PTPRG PTPRZ1 PVALB PYGL QDPR RAB31 RAB3A RAB6B RALYL RANBP3L RASGRF1 RASGRP1 RASSF2 RBFOX2 RBMS1 RBPMS RCAN2 RDH10 RDH12 RDH8 RFTN2 RGR RGS7 RGS7BP RGS8 RGS9 RHO RHOJ RLBP1 RNF150 RNF180 ROM1 RP1 RPH3A RRH RSKR SAG SAMSN1 SATB1 SBSPON SEL1L3 SELENOP SEMA3A SEMA7A SERINC5 SERPINA3 SERPING1 SERPINI1 SGMS1 SH3BGRL SH3BGRL2 SIPA1L1 SLC15A2 SLC17A6 SLC1A3 SLC24A1 SLC24A3 SLC35F1 SLC4A10 SLC60A1 SLC6A1 SLC7A11 SLC7A8 SLIT2 SLITRK1 SLITRK2 SLITRK3 SLN SNCB SNCG SNX10 SORBS1 SORBS2 SOX2 SPHKAP SPOCK1 SPOCK2 SPON1 SPP1 SPRY2 SPRYD3 SRGAP1 ST3GAL5 STAC2 STAT3 STK35 STK39 STX1B SULF1 SV2C SYNPR SYT2 TAGLN3 TANC1 TAOK3 TAPBP TBC1D9 TCF4 TCF7L2 TDRD7 TES TF TFAP2A TFAP2B TGFB2 TMEM232 TMEM37 TMEM47 TNIK TOX TRDN TRH TRPM1 TSHZ2 TTC39C TTR UNC13C USP46 UST VAMP1 VAMP2 VASH1 VAT1L VIM VSNL1 VSX1 VSX2 VWA5A WIF1 YPEL2 ZBTB20 ZNF804A

Column: bjc2013283x2.xls-Table_S5-Unnamed_2
Caption: Click here for additional data file
Genes (191): ADCY10 AIM2 APCS APOBEC4 ASPM ATP6V1G3 ATP8B2 B3GALNT2 B4GALT3 BRINP3 C1orf105 C4BPA CACYBP CCDC190 CCT3 CD1A CD1B CD1C CD1E CD244 CD5L CD84 CENPF CENPL CFAP126 CFAP141 CFHR1 CFHR3 CHRM3 CIART CKS1B CNIH4 CR1 CR2 CTSS DENND1B DPT DUSP12 ETNK2 ETV3 F13B F5 FAM177B FCGR1A FCGR2B FCGR2C FCGR3A FCRL2 FCRL4 FCRL5 FCRLA FMO1 FMO2 FMO3 FMO4 FMO5 GORAB GPATCH4 GPHRA GPHRB GPR52 H2AC18 H2AC20 H3C13 H3C15 HDGF HMCN1 HRNR IL20 IQGAP3 IVNS1ABP JTB KCNK2 KCTD3 KIF14 KMO KPRP LAMC2 LCE1B LCE2C LRRC52 MPZL1 MR1 MROH9 MSTO1 NEK2 NPHS2 NR5A2 NUCKS1 NUF2 OAZ3 OR10J1 OR10J5 OR10K1 OR10K2 OR10R2 OR10T2 OR10X1 OR10Z1 OR11L1 OR13G1 OR14A2 OR14C36 OR1C1 OR2AJ1 OR2AK2 OR2B11 OR2G3 OR2G6 OR2L13 OR2L8 OR2M2 OR2M3 OR2M4 OR2M5 OR2T1 OR2T12 OR2T2 OR2T27 OR2T29 OR2T3 OR2T33 OR2T34 OR2T35 OR2T4 OR2T5 OR2T6 OR6F1 OR6K2 OR6K3 OR6K6 OR6N1 OR6N2 OR6P1 OR6Y1 OR9H1 PDE4DIP PDZK1 PLA2G4A PLEKHO1 POGK PPIAL4A PPIAL4G PPP1R15B PRG4 PRKAB2 PTPRC RGS13 RGS2 RGS21 RGSL1 RPS27 RUMY4 S100A12 SCYL3 SELE SELL SELP SERPINC1 SFT2D2 SH2D1B SLC19A2 SLC30A10 SLC9C2 SNRPE SPRR2A SPRR2B SPRR2D SPRR2E SPTA1 SSR2 SYT14 TDRD10 TDRD5 TDRKH TEDDM1 TIMM17A TIPRL TMEM183A TMEM81 TNFSF18 TOR1AIP2 TPR TRAF5 UCK2 UTP25 VANGL2 XCL1 YOD1 ZNF695 ZP4

Column: bjc2013283x2.xls-Table_S5-Unnamed_9
Caption: Click here for additional data file
Genes (153): ADGRF1 ADGRF4 ADGRF5 ADTRP ATAT1 BLTP3A BMP5 BPHL BRPF3 BTN1A1 C6orf15 CAPN11 CDC5L CDKAL1 CLPS COL21A1 CRISP1 CRISP2 CRISP3 DAXX DCDC2 DEFB110 DEFB114 DEK DNAH8 DXO E2F3 EDN1 EHMT2 ELOVL2 ERVFRD-1 FANCE FOXP4 GCM1 GCNT2 GFRAL GMNN GPX5 GPX6 GRM4 GSTA1 GSTA2 GTPBP2 H1-6 H2AC17 H2BC11 H2BC12 H2BC17 H3C12 H3C2 H3C3 H3C4 H4C3 H4C8 HCRTR2 HLA-DOB HLA-DQA2 HLA-DQB1 HSPA1B IL17A ITPR3 JARID2 KCNK5 KCTD20 KIFC1 KLHDC3 KLHL31 LTA LY6G5B LY6G6C MAS1L MBOAT1 MCM3 MDGA1 MEP1A MLIP MOG MSH5 MUC21 MUCL3 NCR2 NOL7 NRM NUP153 OPN5 OR10C1 OR11A1 OR12D2 OR12D3 OR14J1 OR2B2 OR2B3 OR2B6 OR2H1 OR2H2 OR2J1 OR2J2 OR2J3 OR2W1 OR5V1 PGBD1 PGC PGK2 PHACTR1 PI16 PIM1 PLA2G7 POLH POM121L2 PPP1R18 PRIM2 PRL PRP4K PSORS1C1 RBM24 RHAG RNF182 RNF8 RPP40 RUNX2 SACK1B SAYSD1 SCAND3 SCGN SLC17A1 SLC17A2 SLC17A3 SLC17A4 SLC22A23 SLC26A8 SLC29A1 SNRNP48 SNRPC SOX4 SPATS1 STK38 TEAD3 TFAP2D TINAG TMEM151B TMEM217 TRAM2 TREM1 TREML1 TREML4 TSBP1 USP49 VARS2 VPS37A ZNF184 ZSCAN12 ZSCAN16 ZSCAN9

Column: bjc2013283x2.xls-Table_S5-Unnamed_16
Caption: Click here for additional data file
Genes (89): AARS1 ADAT1 AMFR ANKRD11 AP1G1 ARL2BP ATP6V0D1 BBS2 CDK10 CES4A CFAP20 CFDP1 CHD9 CIAPIN1 CLMB CMIP CMTM1 CMTR2 CNOT1 COG4 COQ9 COX4I1 CYB5B DDX19B DHX38 DRC4 DUS2 DYNC1LI2 EMC8 FBXO31 FTO GABARAPL2 GOT2 HERPUD1 HSDL1 ITFG1 KARS1 LONP2 MAP1LC3B MATCAP1 MON1B MPHOSPH6 MTHFSD N4BP1 NAE1 NFAT5 NFATC3 NUDT21 NUDT7 NUP93 OGFOD1 PHAF1 PHKB PHLPP2 PRMT7 PSMD7 PSME3IP1 RANBP10 RBL2 RIPOR1 RPGRIP1L RSPRY1 SF3B3 SLC12A4 SLC7A6 SLC7A6OS SNTB2 SPG7 TANGO6 TCF25 TENT4B TERF2 TK2 TMEM208 TMEM231 TXNL4B USP10 UTP4 VAC14 VPS35 VPS4A WDR59 WWOX WWP2 ZC3H18 ZCCHC14 ZDHHC7 ZFP1 ZFP90

Column: bjc2013283x2.xls-Table_S7-Unnamed_1
Caption: Click here for additional data file
Genes (7): ACTB ARR3 FOXN4 NR2E3 PAX6 RHO RXRG
